Gene lists read by software from the paper's tables and supplementary files (Rummagene). Names were converted to human gene symbols, whatever the organism studied; row order is not kept.

Genes (7): KLHL7 KCNV2 USH2A ABCA4 EYS MKKS CACNA1F
Column: imcrj-15-693.nxml--Gene
Caption: of uncertain significance (VUS) at the CACNA1F, EYS, KCNV2, KLHL7, MKKS, and USH2A genes (**Table 1**)  Next-Generation Sequence Analysis of Our PatientABCA4CACNA1FEYSKCNV2KLHL7MKKSUSH2A

Paper: PMC9719283
